Source: Rummagene, which extracts columns of genes from supplementary tables. Genes are given as human symbols even where the study used another organism, and not in the table's order.

Genes (14): ACSL3, ANGEL1, ARL4A, BFAR, CHST1, EMC1, FADS1, INF2, JUN, KPNA1, NCBP1, PMAIP1, RANBP10, UCHL3
Column: msb0011-0820.nxml--Associated_genes
Caption: trans-effects on gene expression. We analyzed associations between DNA variants within STAT3, p70S6K and ERK**1**  Cis-SNPs that affect kinase activity are associated with gene expression levels in transANGEL1BFARNCBP1INF2FADS1PMAIP1RANBP10KIAA0090ACSL3CHST1ARL4AUCHL3JUNKPNA1

Genes (1947): AAMDC, ABCA1, ABCC1, ABCC10, ABCD3, ABCE1, ABCF1, ABCF2, ABHD17A, ABI2, ABITRAM, ACAA2, ACACB, ACKR3, ACLY, ACOT13, ACOX3, ACP2, ACSL3, ACTB, ACTG2, ACTN1, ACTR3, ACY1, ADAM10, ADAM17, ADAMTS1, ADARB1, ADCY9, ADGRA3, ADGRG6, ADIPOR1, ADORA2B, AGA, AGAP4, AGBL5, AGPAT1, AGPAT5, AHCY, AHCYL1, AHDC1, AHR, AIMP1, AIMP2, AK1, AK2, AKAP1, AKR7A2, AKT3, AKTIP, ALDH7A1, ALG6, ALKBH1, ALMS1, ALPL, AMACR, AMD1, AMIGO2, ANAPC5, ANG, ANGEL1, ANGEL2, ANGPTL2, ANKMY2, ANKRD11, ANKRD12, ANKRD17, ANKRD27, ANKRD28, ANKRD36B, ANP32A, ANXA8, AOC3, AP2S1, AP3D1, AP3M2, APBB1, APBB2, APOBEC3F, APPBP2, AQP1, AQR, ARAF, ARAP1, ARAP3, AREL1, ARF4, ARF5, ARFGEF1, ARFIP2, ARHGAP32, ARHGAP35, ARHGDIA, ARHGEF10L, ARHGEF12, ARHGEF5, ARHGEF9, ARID1A, ARIH2, ARL3, ARL4A, ARL4C, ARL6IP1, ARMC6, ARMC9, ARMCX2, ASAP1, ASB1, ASCC3, ASNSD1, ASS1, ASXL1, ATAD2B, ATF3, ATF6B, ATG12, ATG13, ATG5, ATP10D, ATP1B1, ATP1B3, ATP5F1C, ATP5MG, ATP5PO, ATP6V0A1, ATP6V0A2, ATP6V0D1, ATP6V0E1, ATP6V1A, ATP6V1C1, ATP6V1D, ATP6V1H, ATP7A, ATRN, ATXN3, AUH, AVIL, AVPI1, AZIN1, B3GALT2, B4GALT4, B9D1, BAD, BAMBI, BAZ1A, BBLN, BBS4, BCAP29, BCL3, BCL6, BCL7B, BFAR, BHLHE40, BHLHE41, BID, BIRC2, BLOC1S1, BMP1, BMPR1A, BNIP1, BNIP3, BNIP3L, BOLA2, BORA, BRCC3, BRD2, BRD4, BRD8, BTF3, BTG3, BTN2A1, BTN3A1, BUB1, BUB1B, BUB3, BZW1, C11orf71, C1GALT1C1, C1orf216, C1orf35, C1orf50, C2CD5, C2orf42, C2orf68, C5orf22, C6orf62, C7orf25, C9orf40, C9orf78, CAAP1, CABIN1, CACTIN, CAD, CADM1, CALM1, CAMSAP1, CAPG, CAPN15, CAPNS1, CAPZB, CARD10, CASP1, CASP3, CASP8AP2, CCDC28A, CCDC51, CCDC59, CCDC91, CCDC92, CCHCR1, CCL2, CCN1, CCN2, CCNA2, CCNC, CCNG1, CCNI, CCNL1, CCPG1, CCT3, CCT6A, CD164, CD24, CD2AP, CD40, CD44, CD47, CD59, CDC123, CDC14B, CDC16, CDC40, CDC42BPA, CDC42EP3, CDC42EP4, CDC42SE1, CDC5L, CDC6, CDC7, CDH2, CDK10, CDK13, CDK16, CDK19, CDK2AP1, CDK5RAP2, CDKN1C, CDKN2AIP, CDR2, CEBPB, CEBPD, CEP104, CEP170B, CEP350, CEP57, CEP63, CEP68, CERS6, CERT1, CES2, CFAP20, CFAP410, CFH, CGRRF1, CH25H, CHAC1, CHAF1A, CHD3, CHD9, CHFR, CHIC2, CHMP2B, CHMP6, CHPF2, CHST1, CIB2, CILK1, CIRBP, CITED2, CKAP2, CKS2, CLASP2, CLASRP, CLCA2, CLCF1, CLDND1, CLEC11A, CLEC16A, CLINT1, CLK2, CLK3, CLN3, CLN5, CLTB, CLU, CNDP2, CNN1, CNN3, CNOT1, CNOT4, CNOT8, CNP, CNPPD1, COG4, COL11A1, COL14A1, COL16A1, COL21A1, COL5A2, COL8A2, COLGALT2, COPB2, COPS5, COPS8, COPZ1, COQ10B, COQ8A, CORO1B, COX5A, COX6A1, CPNE1, CPSF1, CPSF6, CPTP, CRADD, CRBN, CREB1, CRY1, CRYAB, CRYBG3, CRYL1, CSE1L, CSF1, CSNK1A1, CSNK1D, CSNK1G3, CSNK2A1, CSNK2A2, CSRP2, CST2, CSTPP1, CTBP2, CTDSP2, CTDSPL, CTH, CTNNA1, CTNNBL1, CTNS, CTPS1, CTSF, CUL1, CUL3, CUL7, CUTA, CUTC, CXCL1, CXCL6, CXCL8, CXXC1, CYB561, CYB5R1, CYB5R2, CYCS, CYFIP1, CYP20A1, CYP26B1, CYREN, CYRIB, DAB2, DACT1, DAPK2, DAPK3, DARS1, DARS2, DAZAP2, DBI, DBT, DCAF7, DCAF8, DCHS1, DCTN5, DCTPP1, DCUN1D3, DCXR, DDB2, DDI2, DDIT4, DDR1, DDX19A, DDX21, DDX27, DDX39A, DDX3X, DDX49, DEDD, DEF8, DEGS1, DEK, DELE1, DENND2A, DERA, DERL1, DERL2, DET1, DGCR8, DGKA, DHX15, DHX29, DHX38, DHX8, DIAPH1, DIDO1, DIMT1, DIO2, DLGAP4, DLGAP5, DNAJA1, DNAJB1, DNAJC10, DNAJC16, DNMT1, DNMT3B, DOHH, DOK1, DPF2, DPH1, DPP4, DPP8, DPYSL4, DR1, DRAM1, DRG2, DROSHA, DSC3, DSE, DTNA, DUS1L, DUS4L, DUSP1, DUSP3, DUSP5, DUSP6, DYNC1H1, DYNC2H1, DYNC2LI1, E2F6, EBP, ECE1, ECH1, ECHS1, ECSIT, EDC3, EEA1, EED, EEF2, EFCAB14, EFHC1, EFNA4, EFNB2, EFR3A, EGFR, EGLN1, EHBP1L1, EHD1, EHD2, EI24, EIF1, EIF1AY, EIF2AK2, EIF2AK3, EIF2B2, EIF2B5, EIF2S3, EIF3A, EIF3G, EIF4A1, EIF4A2, EIF4A3, EIF4B, EIF4EBP1, EIF4G2, EIF5, EIF5A, EIF5B, ELF2, ELK3, ELMO2, ELOVL6, ELP3, ELP4, EMC1, EMC8, EMILIN1, EML1, EML3, ENC1, ENG, ENO1, ENO2, ENOX1, ENTPD4, ENTR1, EPB41L2, EPHB4, EPHX1, EPOR, EPRS1, EPS15, EPS15L1, EPS8, EPS8L2, ERAP1, ERAP2, ERBB3, ERCC5, ERCC8, ERH, ERI2, ERLIN2, ERMAP, ERO1A, ETF1, ETFB, ETNK1, EVC, EVL, EXOC1, EXOSC10, EXOSC2, EXOSC9, F8, F8A1, FABP3, FABP5, FADS1, FADS3, FAHD2A, FAM120A, FAM131A, FAM222B, FAM32A, FAM53C, FAM86B1, FAM89B, FANCC, FARS2, FARSA, FAS, FASN, FAT4, FBLN2, FBN2, FBXL12, FBXL4, FBXO17, FBXO28, FBXW7, FDFT1, FEN1, FERMT2, FERRY3, FEZ2, FGF1, FGF2, FGFR1, FH, FHL1, FHOD1, FKBP10, FKBP1B, FKBP4, FLNA, FLT1, FMO4, FMOD, FNDC3A, FNTA, FOSL1, FOSL2, FOXC1, FOXF1, FOXF2, FOXJ2, FOXK2, FOXN3, FOXO3, FPGS, FRAT1, FST, FTSJ1, FTSJ3, FUS, FUT4, FXR1, FXYD1, FYN, FZD2, FZR1, G6PC3, GADD45B, GALNT1, GAPVD1, GART, GAS6, GATAD1, GATC, GBF1, GCLC, GDI2, GEM, GEMIN4, GET1, GFPT1, GGPS1, GGT1, GID4, GIPC1, GLA, GLG1, GLRX2, GLRX3, GLS, GMCL1, GMDS, GMFB, GNA11, GNA12, GNB2, GNB5, GNG12, GNL3, GOLGA1, GOLGA7, GOLGA8A, GOLPH3L, GORASP2, GOSR1, GOSR2, GPATCH2L, GPC3, GPKOW, GPM6B, GPR161, GPR162, GPRC5A, GPSM2, GPX3, GREM2, GRHPR, GRIA3, GRIK2, GRK5, GRPEL1, GSE1, GSK3B, GSPT2, GSTA1, GSTK1, GSTM1, GSTZ1, GTF2E1, GTF2F2, GTF2H4, GTF2IRD1, GTF3A, GTF3C1, GTPBP1, GTPBP3, GTPBP4, GTPBP8, GTSE1, GYPC, H1-10, H2AC6, H2AZ1, H2AZ2, H2BC21, H3-3A, H3-3B, HACD2, HACL2, HCCS, HDAC2, HDAC5, HDGFL3, HEATR6, HEBP1, HECTD4, HEG1, HELZ, HERPUD1, HES1, HEXIM1, HFE, HIBCH, HIGD1A, HINT1, HIP1, HIPK3, HIRA, HK2, HLA-C, HLA-DQB1, HLA-F, HLCS, HLX, HMBOX1, HMGA1, HMGB2, HMGCS1, HMGN1, HMGN5, HMMR, HNRNPA0, HNRNPA3, HNRNPAB, HNRNPD, HNRNPF, HNRNPH1, HNRNPH2, HNRNPH3, HNRNPK, HNRNPR, HNRNPU, HOMER3, HOXA10, HOXA9, HOXB2, HOXC4, HPRT1, HPS1, HRAS, HS3ST3A1, HSD17B7, HSP90AA1, HSPA13, HSPA1A, HSPA2, HSPA4, HSPA8, HSPA9, HSPB6, HSPE1, HSPH1, HTATSF1, HTRA2, HUS1, HUWE1, HYAL2, ICE1, ICMT, ID3, ID4, IDH1, IDH3A, IDS, IER2, IER3, IFFO1, IFIT5, IFITM3, IFNGR2, IFT122, IFT25, IGBP1, IGFBP3, IGFBP5, IL11RA, IL15, IL1R1, ILF2, ILRUN, IMPACT, INF2, ING1, ING2, INHBB, INPP4A, INPP5E, INTS13, INTS15, INTS6, INTS7, INTS8, IPO4, IPO5, IPO7, IQSEC1, IRAK1, IRX5, ISG15, ITGA4, ITGA6, ITGA8, ITGBL1, ITPR1, ITSN2, IVD, IVNS1ABP, JADE1, JAG1, JAG2, JHY, JMJD6, JPT1, JUN, JUNB, KANK1, KARS1, KAT6B, KAT8, KATNA1, KCMF1, KCNJ2, KCNJ6, KCTD12, KCTD5, KDELR2, KDELR3, KDM2A, KDM4B, KDM6B, KEAP1, KHDC4, KHNYN, KHSRP, KIAA0319L, KIAA0586, KIAA0753, KIAA0930, KIAA1549L, KIDINS220, KIF15, KIF16B, KIF20A, KIF20B, KIF23, KIF26B, KIF2A, KIF2C, KIN, KIT, KIZ, KLF10, KLF2, KLF7, KLHDC10, KLHDC2, KLHL20, KLHL21, KLHL7, KMT2A, KPNA1, KPNA2, KPNA3, KPNA4, KRAS, KRT6A, KRT6B, L1CAM, LAMA2, LAMC2, LAMTOR3, LANCL1, LAP3, LAPTM4B, LARP4, LARS2, LDB1, LDLR, LDLRAD4, LEF1, LIAS, LIFR, LIG4, LIMA1, LIMS2, LIN7C, LITAF, LMAN2, LMF1, LMNA, LONP2, LOX, LPCAT1, LPIN1, LRBA, LRP6, LRRC17, LRRC23, LRRC59, LRRFIP2, LSS, LTBP1, LTBP2, LTN1, LUC7L2, LUC7L3, LYN, LYPLA2, LYRM1, LZTR1, M6PR, MACF1, MACROD1, MACROH2A1, MAFF, MAFG, MAGED1, MAGED2, MAGOHB, MALT1, MAN2A2, MAN2B2, MANBA, MAP2K3, MAP2K5, MAP3K14, MAP3K7, MAP4, MAPK1IP1L, MAPK6, MAPK7, MAPK9, MAPRE2, MARCKSL1, MARF1, MARK3, MATR3, MAVS, MBD4, MBTPS1, MCCC1, MCL1, MCM2, MCM7, MCMBP, MDFIC, ME2, MEAF6, MEAK7, MECP2, MED1, MED13L, MED14, MED17, MED21, MED7, MEF2A, MEGF6, MEMO1, MEN1, MET, METAP1, METTL13, METTL5, MEX3D, MFAP4, MFAP5, MGAT2, MIA3, MICAL1, MICALL1, MICB, MICU1, MID2, MINDY2, MINK1, MITF, MKLN1, MLF1, MLLT11, MLX, MMACHC, MMD, MME, MMP11, MMS19, MOAP1, MOB1A, MOB4, MOXD1, MPC1, MPPE1, MPZL1, MR1, MRC2, MRPL12, MRPL15, MRPL17, MRPL3, MRPL40, MRPL57, MRPS15, MRPS17, MRPS18B, MRPS22, MRPS27, MRPS30, MRPS31, MRTFB, MSN, MSRA, MSX1, MT1E, MT1F, MT1G, MT1H, MT1X, MT2A, MTA1, MTCH2, MTDH, MTF1, MTF2, MTG1, MTHFD1, MTHFD2, MTIF2, MTREX, MTX2, MUTYH, MVP, MYBBP1A, MYC, MYD88, MYDGF, MYH10, MYH11, MYL9, MYLK, MYO9B, MZF1, N4BP2L1, NACA, NACC2, NADK, NAE1, NAP1L2, NAP1L4, NARF, NARS1, NARS2, NAV2, NBL1, NCBP1, NCBP3, NCK1, NCKIPSD, NCOA1, NCOA4, NDE1, NDUFA3, NDUFA8, NDUFA9, NDUFB3, NDUFB8, NDUFS1, NDUFS5, NDUFS6, NDUFS8, NECAB3, NEK1, NELFCD, NENF, NEO1, NET1, NFATC4, NFIB, NFIL3, NFKBIL1, NFRKB, NFYB, NFYC, NGDN, NGRN, NIBAN1, NINJ1, NINL, NISCH, NKAPD1, NKTR, NLRX1, NMB, NMD3, NME4, NMRK1, NMT1, NMT2, NNMT, NOAZFP, NOC3L, NOL3, NOL7, NOP14, NOP16, NOP56, NPR3, NPTX2, NQO1, NRAS, NRP1, NSDHL, NSL1, NSMCE4A, NT5C, NT5DC2, NTAN1, NUAK2, NUCB1, NUCKS1, NUDC, NUDT13, NUDT2, NUDT9, NUFIP1, NUP58, NUP98, NXPH4, NXT1, OAS3, OAT, OGA, OGFOD1, OGFRL1, OGG1, OGT, OIP5, OLFML1, OLR1, OPA1, OPN3, ORAI3, ORC2, ORC3, OSBP, OSBPL1A, OSBPL3, OSER1, OSMR, OXTR, P3H1, P4HA1, PA2G4, PABPC4, PABPN1, PAF1, PAFAH1B1, PAICS, PAIP1, PAK2, PAK4, PALM, PALM2AKAP2, PAM, PANK4, PANX1, PAPOLG, PAPSS2, PARG, PARP16, PARP2, PARVA, PAWR, PAXIP1, PBK, PBX2, PCBP2, PCDH7, PCDH9, PCDHA1, PCGF3, PCK2, PCM1, PCNX2, PCYT1A, PDCD10, PDCD4, PDE4A, PDE4D, PDE4DIP, PDGFRA, PDHA1, PDIA4, PDS5A, PDSS2, PEDS1-UBE2V1, PEF1, PEMT, PER2, PEX16, PEX19, PEX26, PEX6, PFDN5, PFKFB3, PFKP, PFN2, PGAP6, PGGHG, PGK1, PGS1, PHACTR4, PHB2, PHF1, PHLDA1, PHLDA2, PHLDA3, PHTF1, PID1, PIEZO1, PIGF, PIGP, PIGV, PIK3CB, PIK3CD, PIN1, PIP4K2A, PITPNA, PKM, PKN1, PKNOX1, PLA2G6, PLAA, PLCD1, PLCG1, PLEKHF2, PLEKHO1, PLIN2, PLK2, PLOD2, PLP1, PLPP1, PMAIP1, PML, PMM1, PNMA2, PNO1, PNRC2, POGZ, POLD2, POLDIP2, POLDIP3, POLG2, POLH, POLR1B, POLR2A, POLR2B, POLR3B, POLR3C, POLR3D, POM121, POMP, POP5, PPAT, PPIE, PPIF, PPM1A, PPM1B, PPM1D, PPME1, PPP1CA, PPP1R12A, PPP1R15A, PPP2CB, PPP2R1B, PPP2R3C, PPP2R5C, PPP3CC, PPP6R2, PPRC1, PQBP1, PRDM2, PRDM4, PREB, PRELP, PRKAG1, PRKAR1B, PRKAR2B, PRKX, PRMT2, PRMT2IP, PROS1, PROSER1, PRPF31, PRPF38B, PRPS2, PRR13, PRR14, PRR16, PRRC2A, PRSS23, PSEN2, PSG5, PSG9, PSMA4, PSMB2, PSMB9, PSMC2, PSMC3IP, PSMC5, PSMD1, PSMD12, PSME3, PSME3IP1, PSME4, PSTPIP2, PTBP1, PTBP2, PTEN, PTGER4, PTGIS, PTGS2, PTK2, PTK7, PTMA, PTN, PTOV1, PTP4A1, PTP4A3, PTPA, PTPN9, PTPRA, PTPRE, PTPRF, PTPRM, PTPRN2, PTPRO, PTRH2, PTS, PTTG1, PTX3, PUF60, PUM1, PUS7, PVR, PYCARD, QKI, RAB11A, RAB11B, RAB11FIP1, RAB27A, RAB3GAP1, RAB3GAP2, RAB5A, RAB5C, RABEP1, RABEP2, RABGAP1, RABGAP1L, RABGGTB, RABL2A, RACK1, RAD1, RAD51C, RAD54B, RAD9A, RAF1, RALA, RALBP1, RALGDS, RAN, RANBP1, RANBP10, RANGRF, RASA2, RASAL2, RASL12, RASSF1, RBBP6, RBBP7, RBFOX2, RBM25, RBM4, RBM41, RBM42, RBM7, RBM8A, RBMS1, RBMX2, RBPMS, RBX1, RCAN1, RCBTB1, RCC1, RCHY1, RCOR3, RDH11, RECQL, RELA, REPIN1, RERE, RETREG2, RETSAT, REX1BD, RFC3, RFC4, RFNG, RFWD3, RFX5, RGS19, RGS3, RHBDF1, RHOB, RHOBTB3, RHOQ, RHOT1, RIDA, RIF1, RIN2, RIN3, RIOK2, RIOK3, RIOX1, RLF, RMC1, RMDN3, RMI1, RMND5A, RNASET2, RND3, RNF10, RNF103, RNF114, RNF115, RNF13, RNF34, RNFT1, RNMT, RNPEP, ROBO3, RPA3, RPL10, RPL13, RPL15, RPL23, RPL23A, RPL26L1, RPL31, RPL39L, RPLP2, RPN1, RPP21, RPP25, RPRD2, RPS27A, RPS6KA5, RRAGC, RRAGD, RRAS2, RRN3, RRP1B, RRP7A, RRS1, RSAD1, RSL1D1, RSRC2, RTCA, RTEL1, RUBCN, RUFY3, RUNX1, RXRA, RXRB, RYBP, SAFB, SALL2, SAP30, SAP30BP, SAR1A, SART3, SATB1, SBF1, SCLY, SCNM1, SCRG1, SCYL3, SDC1, SDC4, SDF2, SEC14L1, SEC23A, SEC23B, SEC61G, SEH1L, SEL1L, SEL1L3, SENP3, SEPHS1, SEPTIN11, SERBP1, SERINC3, SERPINB1, SERPINB6, SERPINE1, SERTAD2, SESN1, SET, SF1, SF3A1, SF3B3, SF3B4, SFN, SFPQ, SFSWAP, SFTPB, SFXN1, SGK1, SGPL1, SGSM3, SH2B1, SH3BP4, SH3BP5, SHISAL1, SHOX2, SHQ1, SIRAL2, SIRT1, SIRT5, SKIC8, SKIL, SLC11A2, SLC12A7, SLC16A1, SLC16A3, SLC1A3, SLC1A4, SLC22A14, SLC25A17, SLC25A36, SLC25A4, SLC25A44, SLC25A51, SLC25A6, SLC2A14, SLC2A3, SLC2A6, SLC30A5, SLC33A1, SLC35A5, SLC35B1, SLC35G2, SLC38A10, SLC39A1, SLC39A14, SLC3A2, SLC4A1AP, SLC4A7, SLC7A11, SLC7A5, SLC7A6, SLC8B1, SLC9A1, SLC9D1, SMAD7, SMAP1, SMARCA1, SMARCA4, SMARCA5, SMARCC1, SMARCE1, SMCHD1, SMIM7, SMTN, SMU1, SMYD2, SMYD3, SNAI2, SNAPC1, SNAPC3, SNRPA1, SNRPB, SNRPB2, SNRPD1, SNRPD2, SNRPG, SNRPN, SNX11, SNX19, SNX24, SNX27, SNX4, SOCS3, SON, SORL1, SORT1, SOX11, SOX4, SPON1, SPRY2, SPRY4, SPTAN1, SPTLC1, SQLE, SQSTM1, SRF, SRP19, SRP72, SRPK2, SRRT, SRSF2, SRSF3, SRSF5, SRSF7, SRSF8, SRSF9, SS18L2, SSBP1, SSBP3, SSH3, ST13, ST6GALNAC4, ST6GALNAC5, STARD13, STARD7, STAT6, STIP1, STK38L, STN1, STOM, STRADA, STRAP, STX7, SUB1, SUCLG1, SULF1, SULT1A1, SUMO2, SUMO3, SUPT4H1, SUPT6H, SUPT7L, SURF1, SYNCRIP, SYNE3, SYNGR1, SYNJ1, SYNPO, SYPL1, SYT11, SZRD1, TACSTD2, TAF1, TAF1A, TAF1D, TAF7, TAF9, TAF9B, TAGLN, TAGLN2, TAOK2, TARDBP, TASOR2, TATDN2, TAX1BP1, TAX1BP3, TBC1D17, TBC1D22A, TBC1D4, TBC1D5, TBC1D9B, TBL2, TBPL1, TBX2, TBXA2R, TCERG1, TCF20, TCF3, TCF4, TCIRG1, TCP1, TDG, TDP2, TDRD3, TELO2, TENT4A, TENT5A, TERF2, TERF2IP, TES, TEX261, TEX264, TFAP2A, TFB1M, TFPI, TFRC, TGDS, TGFBRAP1, TGIF1, TGS1, THADA, THAP10, THAP12, THBS1, THBS2, THG1L, THOC5, TIA1, TIAL1, TIGAR, TIMM17A, TIMM23, TIMM8B, TLCD3A, TLE4, TLK1, TLN2, TM2D3, TM4SF1, TM9SF1, TMCO1, TMED9, TMEFF1, TMEM134, TMEM158, TMEM39B, TMEM87A, TMEM97, TMF1, TMX1, TMX4, TNC, TNFAIP6, TNFRSF12A, TNFRSF21, TNFSF10, TNIP1, TNKS, TNPO1, TNPO3, TNS1, TOMM70, TOR1A, TOR1AIP1, TOR1B, TOX4, TP53I3, TPD52L1, TPI1, TPP1, TPRA1, TPST1, TRA2B, TRAF4, TRAF5, TRAK1, TRAPPC2B, TRAPPC3, TRHDE, TRIB1, TRIB2, TRIM21, TRIM23, TRIM26, TRIM27, TRIM28, TRIM33, TRIP6, TRMT1L, TRMT5, TSFM, TSLIG2, TSLIG3A, TSPAN13, TSPAN14, TSPAN3, TSPYL1, TSR1, TSR3, TSSC4, TSTD2, TTC31, TTF1, TTPAL, TUBA1A, TUBA1B, TUBA1C, TUBB2A, TUBB2B, TUBB3, TUBB4B, TUBB6, TUBG1, TUFM, TUG1, TUSC3, TXN2, TXNDC9, TXNIP, TXNRD1, TXNRD3, TYRP1, TYW1, U2AF2, U2SURP, UAP1, UBA7, UBAP2, UBAP2L, UBE2A, UBE2B, UBE2D1, UBE2D2, UBE2D3, UBE2D4, UBE2G1, UBE2N, UBE2S, UBE2V1, UBE3B, UBN1, UBP1, UBXN8, UCHL3, UFD1, UGGT2, UGP2, UNC45A, UPF2, UPP1, UROD, USB1, USE1, USF2, USP1, USP15, USP27X, USP4, USP46, USP48, USP7, USP8, USPL1, UTP11, UTP14C, VAMP2, VAPB, VARS1, VASH1, VAT1, VCAN, VCL, VCP, VDAC1, VDR, VEGFA, VGLL4, VPS11, VPS13D, VPS37A, VPS39, VPS9D1, VRK1, VSTM4, VWA8, WAPL, WASF2, WBP1L, WBP4, WDFY3, WDR45, WDR48, WDR70, WDR73, WDR74, WDR77, WDTC1, WEE1, WFS1, WIPF2, WIPI1, WIPI2, WNT5B, WSB1, WTAP, WWOX, XAB2, XBP1, XIAP, XPNPEP1, XPO7, XRCC5, YAF2, YBX3, YIF1A, YLPM1, YME1L1, YWHAH, YWHAZ, YY2, ZBED8, ZBTB11, ZBTB17, ZBTB18, ZBTB20, ZBTB25, ZBTB3, ZBTB35, ZC3H7B, ZCCHC24, ZDHHC24, ZDHHC6, ZFHX3, ZFP36, ZFP36L2, ZFPL1, ZFX, ZHX2, ZHX3, ZMYM3, ZMYND8, ZNF133, ZNF16, ZNF180, ZNF195, ZNF197, ZNF207, ZNF211, ZNF212, ZNF24, ZNF264, ZNF266, ZNF277, ZNF280D, ZNF318, ZNF337, ZNF354A, ZNF395, ZNF410, ZNF430, ZNF451, ZNF500, ZNF529, ZNF571, ZNF574, ZNF580, ZNF668, ZNF688, ZNF701, ZNF710, ZNF839, ZNHIT3, ZNHIT6, ZPR1, ZSCAN26, ZSWIM8, ZWINT
Column: msb0011-0820-sd3.xlsx-7Kinasenetwork_Query-Dataset_EV2_Genes_with_expression_levels_that_are_correlated_with_insulin-induced_phosphorylation
Caption: et al, 2010; Fig6B. These correlated kinase–gene pairs (r > 0.4) are included in **Dataset EV2**

Paper: PMC4547848
